Paper: PMC12356965
Gene lists read by software from the paper's tables and supplementary files (Rummagene). Names were converted to human gene symbols, whatever the organism studied; row order is not kept.

Column: 42003_2025_8604_MOESM1_ESM.pdf-8-Unnamed_0; 42003_2025_8604_MOESM2_ESM.pdf-1-Unnamed_0
Genes (6): CD8B, SELL, IL7R, FOXO1, CD4, CD38

Column: 42003_2025_8604_MOESM1_ESM.pdf-8-Unnamed_1; 42003_2025_8604_MOESM2_ESM.pdf-1-Unnamed_1
Genes (6): GZMH, IL17A, TFRC, CD27, CXCR5, TNFRSF8
